Source: Rummagene, which extracts columns of genes from supplementary tables. Genes are given as human symbols even where the study used another organism, and not in the table's order.

Genes (611): ABCA7 ABCB6 ABCD3 ABHD1 ABHD18 ABHD6 ABHD8 ACOX1 ACSL6 ACTG1 ADAM11 ADAM8 ADAM9 ADAMTS10 ADAMTS13 ADAMTSL2 ADARB1 ADGRB1 ADH5 ADM5 AGAP3 AGAP5 AGAP6 AGAP9 AGMAT AGPAT1 AKAP8L ALG14 ALOX12 ALPP ALX4 ANAPC2 ANKRD24 ANKRD53 ANKS3 ANKZF1 AP3B1 AP5Z1 APBB3 APC2 ARHGAP4 ARL4C ARMC5 ARMH4 ARRDC1 ARV1 ASAH1 ASB6 ASIC3 ASPDH ATOH1 ATP2A1 ATP5PD ATP6V1B1 ATPSCKMT ATXN7L1 AVPR2 B3GNT4 BCAM BCL10 BGLAP BOK BRD3 BRD9 BRICD5 BRIP1 BTBD19 C11orf96 C1QTNF4 C20orf96 C3orf62 CACNA1F CALML6 CAMTA1 CANX CAPN3 CAPRIN2 CAPS CARMIL2 CASTOR1 CATSPERB CATSPERH CAV2 CBY3 CCDC200 CCDC40 CCDC47 CCDC78 CCL15 CCL22 CCNA2 CCNG1 CCRL2 CCT6B CD1A CD1B CD72 CDC25C CDC42SE2 CDCA2 CDK10 CDK9 CDKN2A CDS1 CEACAM5 CFAP100 CGNL1 CHST12 CHST13 CILP2 CIMAP1D CIMIP5 CLCA1 CLCN3 CLEC18A CLEC18B CLK2 CLK3 CLMB CNOT7 COQ10A COQ2 CORO6 COX11 COX4I2 COXFA4L2 CPA4 CPT1B CRACR2B CRIP2 CRTC2 CRY2 CRYAB CRYBA4 CRYBB3 CRYGS CSAD CSRP2 CTC1 CTF1 CUL7 CUZD1 CYB5R4 CYP11A1 CYP19A1 DAPK1 DCST2 DENND4B DENND6B DHRS7 DIPK1B DLG4 DLX2 DMC1 DMPK DNAJB13 DNHD1 DOCK3 DPP7 DRD4 DTNA DVL3 EBF4 EGFL7 EHD1 ELFN1 ELFN2 ENDOV ENO2 ENO3 ENPEP EPHB2 EPHX3 ERFE ERI1 ERLIN2 ESCO2 EXOC3L4 FABP4 FAM193B FAM219B FAM234B FAR2 FASTK FBXO24 FDFT1 FES FJX1 FNDC5 FOXC1 FOXD4 FOXS1 FSCN2 FSTL3 FTCD FZD3 FZD7 GABRD GALNT7 GALT GBGT1 GDE1 GDI1 GET4 GIPC2 GJB6 GJD4 GLA GLDN GLI4 GLYATL1 GNG5 GNGT1 GP6 GPC2 GPR146 GPR173 GPRIN3 GPS2 GRID2IP GRIN3B GRPEL2 GRSF1 GSR GSTM1 GSTM2 GUCA1B H2AC6 H2BC26 H4C8 HAMP HCN2 HDAC10 HEPACAM2 HES7 HIGD1A HMGN2 HMMR HOMER3 HOXC11 HOXC4 HOXC6 HOXC8 HOXD10 HOXD12 HOXD13 HOXD4 HOXD9 HSD17B1 HSF4 HSPA1A HSPA1L HYAL4 HYI IDUA IFITM10 IL13RA2 INAFM1 ING5 INHBB INSC INSL3 INTS10 ISM1 ISYNA1 ITFG2 ITGB1BP2 ITLN1 JDP2 JMJD7-PLA2G4B JPH3 KAZALD1 KCNC3 KCND1 KCNH3 KCNIP3 KCNJ11 KCNJ14 KCNQ2 KCP KCTD1 KCTD9 KGD4 KIF7 KMT5C KPNA2 KRTAP5-1 KRTAP5-10 KRTAP5-9 KYAT3 L3HYPDH LBX2 LCAT LEP LGALS4 LHB LMAN2L LMBR1L LMNTD2 LPCAT2 LRCH4 LRRC4C LRRC59 LRRC8A LTBP3 LZTS2 LZTS3 MAFA MAMDC4 MAN1B1 MAN2A2 MAPK12 MAPK9 MARVELD1 MATCAP1 MC1R METTL25B METTL27 MFHAS1 MGST2 MICALL2 MID2 MMAA MMP10 MORC2 MOSPD3 MPC2 MPP2 MRPL22 MRPL37 MRPL58 MSS51 MTG1 MTUS1 MYB NAGK NALCN NAT1 NAT2 NCKAP5L NDC1 NEK4 NEK8 NFKB2 NHERF2 NHLRC4 NKAIN4 NOL11 NOL3 NOP14 NOTCH4 NPAS1 NPDC1 NPIPB11 NPR2 NRCAM NSMF NTF4 NTN5 NUDT17 NUMBL NXNL2 NXPH4 OAZ2 ODAD1 ODAD3 OLFM2 OR2B6 ORC1 P4HA1 PANO1 PANX2 PAQR6 PARM1 PARP10 PARP6 PAXX PBK PBX4 PCBP3 PCDH9 PCDHA2 PCDHB12 PCDHB2 PCED1A PCOLCE2 PCP2 PCSK4 PDE12 PDE1B PDSS2 PFKFB1 PHF1 PHF2 PI4K2B PIANP PIGF PKHD1 PLAC1 PLAG1 PLCH2 PLEKHG4B PLK4 PLPPR3 PLSCR3 PLXNA3 PMCH PMM2 PNMA5 POFUT2 PON3 POU6F1 PPA2 PPARGC1A PPFIA4 PPP1R26 PPP1R3E PRELP PRNP PROCA1 PRPS2 PRPSAP1 PRRT1 PRRT2 PSMA5 PSMD12 PSORS1C1 PTH1R PTOV1 PTPN14 PTPN18 PTPN6 PTPRD PTPRN PUDP PXDC1 QSOX2 RAB17 RAB3IL1 RBL1 RBM17 RBM3 RBP7 RFX1 RIMKLB RIPOR1 RNF157 RNF207 RNF215 RNF224 RP9 RPL3L RUMY3 RYR2 SALL1 SAP25 SAXO4 SCART1 SCP2 SCT SEC31B SEMA6C SERPINA1 SEZ6L2 SGCG SGSM2 SHANK1 SHC2 SIPA1 SIX5 SKOR1 SLC13A4 SLC16A8 SLC29A4 SLC2A6 SLC30A3 SLC30A9 SLC39A13 SLC39A14 SLC39A8 SLC43A3 SLC46A2 SLC5A4 SLC6A1 SLITRK2 SLX9 SMARCD3 SMIM45 SMOX SNAI1 SNAPC4 SNAPC5 SNX7 SOWAHA SPA17 SPINK4 SPOCD1 SPTBN4 SRSF1 SSX2IP STK31 STK35 STKLD1 STX18 SUCLG2 SUSD4 SYAP1 SYCE2 SYT1 SYT8 TAOK2 TAS2R5 TBC1D10B TBC1D17 TBC1D8 TBX1 TBX19 TCAIM TCF7L1 TEX11 TEX2 TFB1M THBS3 THOC7 TIPE3 TLE6 TLX2 TMC6 TMED5 TMEM106A TMEM184A TMEM191C TMEM240 TMEM266 TMEM59L TMEM86B TMEM88 TMEM91 TMEM98 TMSB4X TMUB1 TNFRSF19 TNK2 TNNT1 TOX2 TPCN1 TPM2 TRAPPC14 TREX2 TRIM2 TRIM32 TRIM45 TRIM8 TRIP6 TRPM5 TRPV1 TSC1 TSPAN14 TSPEAR TTC21A TUBA8 TXNDC12 UBAP1L UBE2D2 UBQLNL UCN UCN3 UGT2B7 ULBP2 ULK3 UPK3B USH1G USP20 USP53 VDAC3 VPS37D WBP1 WDR72 WDR83 WFDC10B WIPF3 WIPI2 WNT10B WTIP XPO7 YJEFN3 ZBTB34 ZBTB48 ZCCHC3 ZCWPW1 ZDHHC11 ZDHHC3 ZFR2 ZFTRAF1 ZFYVE19 ZFYVE27 ZMPSTE24 ZNF133 ZNF212 ZNF316 ZNF335 ZNF385A ZNF385C ZNF428 ZNF496 ZNF556 ZNF580 ZNF618 ZNF692 ZNF736 ZNF862
Column: 41598_2024_71465_MOESM9_ESM.xlsx-Table_S7-OS_sig_genes

Genes (1446): AADAC ABCA12 ABCC1 ABCC2 ABCE1 ACAN ACBD7 ACSL6 ACTL10 ACTR3B ADAM12 ADAMTS12 ADAMTS14 ADAMTS2 ADAMTS4 ADAMTS6 ADAMTSL2 ADAMTSL5 ADAT2 ADCY3 ADGRG1 AEN AGAP3 AGO2 AGT AHCY AJUBA AKAP4 AKNAD1 AKR1C4 ALDH3B2 ALDH4A1 ALKAL1 ALKBH2 ALOXE3 AMBP AMELX AMH AMPD2 ANGPT2 ANKRD13B ANKRD23 ANKRD36 ANKRD36B ANKZF1 ANLN ANOS1 ANXA3 ANXA9 AP1S3 APCDD1 APLN APOC2 AQP5 AQP6 AQP9 AREG ARFGAP1 ARHGAP11B ARHGAP33 ARHGAP39 ARHGEF19 ARHGEF38 ARHGEF39 ARID3A ARMC10 ARMC2 ASB9 ASCL2 ASGR1 ASIC1 ASNS ASPHD1 ASPM ATAD2 ATAD3B ATAD3C ATAD5 ATG9B ATIC ATP11A ATP6V1C2 ATP6V1E2 ATXN7L2 AUNIP AURKA AURKB AXIN2 AZGP1 B4GALNT4 BAAT BAMBI BEAN1 BEST3 BFSP1 BGN BHLHE40 BICD1 BICDL1 BIRC5 BIRC7 BLM BMAL2 BMP4 BMP7 BOP1 BRCA1 BRCA2 BRIP1 BRIX1 BRSK2 BTBD16 BUB1 BUB1B BYSL C16orf46 C1orf105 C2 C20orf204 C2CD4A C2CD4B C2orf15 C5orf34 C5orf46 C6orf15 C9orf43 CA9 CACNA1D CACNG4 CAD CADPS CALCA CALML3 CAMKV CAPN12 CARD14 CARMIL3 CATSPERQ CBARP CBFB CBX2 CBX3 CBX4 CBX8 CBY2 CCDC138 CCDC148 CCDC150 CCDC18 CCDC183 CCDC198 CCDC34 CCDC74A CCDC78 CCDC86 CCL20 CCL24 CCL26 CCN4 CCN6 CCNA2 CCNB1 CCNB1IP1 CCND1 CCNE1 CCNF CCNO CCNP CCR8 CCT6A CD44 CDC20 CDC25A CDC25B CDC25C CDC45 CDC6 CDC7 CDCA2 CDCA3 CDCA4 CDCA5 CDCA7 CDCA8 CDH11 CDH3 CDK1 CDK2 CDK4 CDK5RAP1 CDKN2A CDKN3 CDR2L CDT1 CEBPB CEL CELSR1 CELSR3 CEMIP CENPA CENPE CENPF CENPH CENPI CENPK CENPN CENPP CENPW CEP250 CEP55 CEP72 CEP83 CFAP157 CFAP20DC CFAP251 CFAP263 CFAP45 CFAP74 CFAP92 CFB CGREF1 CHAC1 CHAF1B CHCHD6 CHD7 CHEK1 CHI3L1 CHPF CHST4 CHSY3 CHTF18 CIBAR1 CILP2 CIMIP2C CIP2A CIT CITED1 CKAP2 CKAP2L CKMT2 CKS2 CLBA1 CLCN1 CLCN4 CLCN5 CLDN1 CLDN14 CLDN16 CLDN18 CLDN2 CLDN9 CLEC5A CLSPN CMSS1 CMTM7 CMTM8 CNIH3 CNN2 COL10A1 COL11A1 COL12A1 COL1A1 COL1A2 COL22A1 COL27A1 COL4A1 COL5A1 COL5A2 COL5A3 COL7A1 COL8A1 COL9A3 COMP CORIN COXFA4L2 CPA4 CPAP CPLX1 CPN1 CPNE1 CPNE7 CPNE9 CPXM1 CRIPTO CRIPTO3 CSE1L CSF2 CSF3 CSMD2 CST1 CST2 CST4 CST6 CTHRC1 CTPS1 CTSV CTU2 CXCL1 CXCL10 CXCL11 CXCL17 CXCL2 CXCL3 CXCL5 CXCL6 CXCL8 CYP24A1 CYP26A1 CYP27B1 CYP2D7 CYP2S1 CYP2W1 CYP39A1 CYP4X1 CYSRT1 DACH1 DBF4 DBF4B DBNDD1 DCAF13 DCSTAMP DCUN1D5 DDIAS DDIT4 DDN DDX10 DDX11 DDX21 DDX27 DDX31 DDX55 DDX56 DEFA6 DEPDC1B DGAT2 DHCR7 DHRS2 DHX34 DIAPH3 DIO2 DKC1 DKK1 DKK4 DLEU7 DLGAP5 DLL3 DLX3 DLX4 DLX5 DLX6 DMBX1 DMRT3 DMRTA2 DNA2 DNAAF11 DNAAF3 DNAAF4 DNAH14 DNAH2 DNAH5 DNAJC2 DNASE1 DNASE1L2 DNMT3B DNTTIP1 DOK7 DPEP1 DPF1 DRD2 DSC3 DSCC1 DSG1 DSG3 DSG4 DSN1 DTL DTNB DUOXA2 DUS4L DUSP10 DUSP14 DUSP15 DUSP2 DUSP4 DUSP9 E2F1 E2F3 E2F5 E2F7 EBPL ECE2 ECT2 EDAR EDNRA EEF1E1 EFNA3 EGFL6 EGR4 EIF2S2 EIF3B EIF4EBP1 EIF5A2 ELF5 ELFN1 EME1 EN2 ENC1 ENGASE ENTR1 EPHA1 EPHB1 EPHB3 EPHB4 EPHX4 EPOP EPYC ERCC6L EREG ERP27 ESM1 ESPL1 ETV4 EVA1A EVPL EVX1 EXO1 EXOSC5 EXOSC8 EZH2 F12 F2 F2RL2 F7 FABP6 FADS1 FAM111B FAM131C FAM156A FAM241B FAM3B FAM53A FAM89A FANCA FANCB FANCD2 FANCI FAP FASN FBXO41 FCHO1 FCN3 FERMT1 FEZF1 FGA FGB FGF18 FGF19 FGF20 FGFR4 FGFRL1 FIGNL1 FIRRM FJX1 FKBP10 FMNL2 FNDC11 FOLR1 FOSL1 FOXA2 FOXD1 FOXM1 FOXP3 FOXQ1 FOXS1 FRMD5 FTSJ1 FUT1 FXYD4 FXYD5 FZD3 GABRD GABRE GABRP GAD1 GALNT6 GARIN5A GAS2 GBX2 GCSH GDF15 GDPD5 GGCT GINS1 GINS2 GINS4 GJA3 GJB3 GJB4 GJB5 GJC3 GLS2 GLYATL1 GNB1L GNG4 GNL3 GOLGA6L6 GOLGA7B GOLGA8B GOLT1A GPATCH4 GPC2 GPR143 GPR180 GPR19 GPR3 GPR4 GPR84 GPSM2 GPT2 GRAMD1A GRAMD2A GRB7 GRHL1 GRHL3 GRIN2B GRIN2D GRINA GRM2 GRM8 GRP GRPEL2 GRPR GSDMA GSDMC GTF2F2 GTF2IRD1 GTF3A GTPBP3 GTPBP4 GTSE1 GZMB H1-4 H1-5 H2AC25 HABP2 HAGHL HAPLN3 HASPIN HAUS5 HAUS6 HCAR1 HCAR3 HEATR1 HECW1 HECW2 HELLS HELZ2 HEPHL1 HES6 HGH1 HILPDA HJURP HKDC1 HM13 HMGA1 HMMR HOGA1 HOMER1 HOXB8 HOXC11 HROB HS6ST2 HSF4 HSP90AB1 HSPD1 HSPE1 HSPH1 HTR1D HTRA4 HYAL3 IARS1 IBSP ICA1 IER3 IER5L IFI6 IFITM1 IFITM3 IFT56 IGF2BP1 IGF2BP3 IGFL1 IGFL2 IGFL4 IL11 IL17A IL17C IL1A IL1RN IL20RA IL23A IL24 IMPDH1 INHBA INHBB INHBE INPP5D INTS13 IPO4 IQGAP3 IRAK2 IRX3 IRX5 ISM2 ITGA11 ITGA2 ITGB8 ITGBL1 IZUMO2 JADE3 JAG2 JPH1 KAT2A KCNH4 KCNH8 KCNJ11 KCNJ14 KCNJ15 KCNK9 KCNN4 KCP KCTD14 KHDC4 KIAA1549 KIAA1549L KIF11 KIF12 KIF14 KIF15 KIF18A KIF18B KIF20A KIF20B KIF21B KIF23 KIF24 KIF26B KIF2C KIF4A KIF4B KIFC1 KIFC2 KIFC3 KISS1 KLC3 KLHL17 KLHL29 KLHL31 KLHL35 KLK10 KLK11 KLK12 KLK6 KLK7 KLK8 KLRG2 KNSTRN KNTC1 KPNA2 KREMEN2 KRT15 KRT16 KRT17 KRT23 KRT6A KRT6B KRT6C KRT7 KRT75 KRT80 KRT83 KRTAP5-1 KRTAP5-4 LAIR2 LAPTM4B LARGE2 LAS1L LBP LBX2 LCN12 LCN2 LDLRAD3 LEF1 LEMD1 LGALS7 LGR5 LGR6 LHFPL7 LIF LIPG LMNB2 LMTK3 LOXL2 LPO LRP11 LRP8 LRRC15 LRRC36 LRRC37A3 LRRC43 LRRC46 LRRC8E LRRN4 LTB4R LY6D LY6E LY6G6C LY6G6D LY6G6F LYAR LYPD3 LZTS1 MACC1 MAD2L1 MAD2L2 MAGEA11 MAGEA12 MAGEA2 MAGEA3 MAGEA6 MAPK15 MAT1A MATCAP2 MATN3 MC1R MCEMP1 MCM10 MCM2 MCM3 MCM4 MCM7 MCM8 MCTS2 MDFI MEGF6 MELK MELTF MEST MET METTL1 MEX3A MFAP2 MFSD12 MFSD2B MIF MINAR1 MINDY4 MKI67 MLXIPL MME MMP1 MMP10 MMP11 MMP12 MMP13 MMP14 MMP3 MMP7 MMP8 MMP9 MMS22L MND1 MORC4 MPP3 MRGBP MROH6 MRPL17 MRPS17 MS4A15 MSH5 MSI2 MSL3B MSLN MST1 MSX1 MSX2 MTBP MTERF3 MTFR2 MTHFD1L MTHFD2 MUC6 MYADML2 MYBL2 MYBPHL MYC MYCN MYEOV MYH4 MYOM3 MZT1 NAA16 NANOS3 NANP NAP1L1 NAT10 NAT16 NAT9 NBEAL2 NBPF15 NCAPD3 NCAPG NCAPG2 NCAPH NEB NEBL NECTIN4 NEIL3 NEK2 NEK5 NELFCD NEUROG2 NFE2L3 NFXL1 NIFK NKD1 NKD2 NKPD1 NKRF NLE1 NMB NME1 NME1-NME2 NMU NOB1 NOC3L NOD2 NODAL NOL6 NOLC1 NOP16 NOP2 NOP56 NOP58 NOTCH3 NOTUM NOX4 NPC1L1 NPFFR1 NPM1 NPM2 NPM3 NPSR1 NPW NR0B2 NR2C2AP NT5DC2 NUDCD1 NUF2 NUFIP1 NUP210 NUP62CL NUSAP1 NXF2 NXPH1 NXPH4 NXT1 ODAM OLFML2B OLR1 ONECUT2 ORC6 ORM1 ORM2 OSBPL3 OSM OTUB2 OTUD6B OTX1 OVGP1 OXTR P3H1 P4HA3 PABPC1L PACC1 PACSIN3 PADI1 PADI3 PAEP PAFAH1B3 PAH PAICS PALB2 PALD1 PALM2AKAP2 PALM3 PAQR4 PARPBP PASK PAX9 PBX4 PCDHGA1 PCMTD2 PCNX2 PCSK9 PDCD11 PDCD2L PDCD5 PDPN PDRG1 PDX1 PDZD7 PERM1 PERP PFDN2 PFDN4 PGC PGF PGGHG PHGDH PHKA1 PHLDA1 PHLDA2 PIERCE1 PIF1 PILRB PIMREG PITX1 PITX2 PIWIL1 PKMYT1 PKP1 PLA2G3 PLAAT3 PLAC1 PLAGL2 PLAU PLEKHG4 PLEKHN1 PLEKHS1 PLK1 PLK4 PLOD3 PLPP4 PLS3 PLXNA1 PMAIP1 PMEPA1 PMFBP1 PNO1 PNPLA3 PNPT1 PODNL1 PODXL2 POGLUT2 POLD2 POLE2 POLQ POLR1A POLR1B POLR1C POLR1D POLR1G POLR3G POP1 POU4F1 POU5F1B PPA1 PPAN PPAT PPBP PPEF1 PPIL1 PPM1H PPM1N PPP1R13L PPP2R3B PPRC1 PRAME PRC1 PRDM12 PRDM13 PRDX4 PRELID3A PRKCG PRKDC PRMT3 PROSER1 PROX1 PRR11 PRR19 PRR5-ARHGAP8 PRR7 PRSS1 PRSS22 PRSS33 PSAT1 PSMC3IP PSORS1C2 PSPH PSRC1 PTK7 PTP4A3 PTRH1 PTTG1 PUM3 PUS1 PUS7 PYCR1 PYCR3 QSOX2 QTGAL R3HDML RAB15 RAB36 RACGAP1 RAD18 RAD51AP1 RAD51AP2 RAD54B RAD54L RAE1 RAET1G RAET1L RANBP17 RASL10B RASSF10 RBBP8NL RBL1 RBM28 RCC1 RCL1 RCN1 RCOR2 RDH12 RDH16 RDM1 RECQL4 REEP6 REG1A REG1B REG3A RELL2 REM2 RFC3 RFC4 RFX8 RGS16 RHBDF2 RHCG RHEBL1 RHPN1 RIPK2 RIPPLY1 RIPPLY3 RNASEH2A RNF182 RNF183 RNF32 RNF39 RNF43 RNFT2 ROBO2 RP1 RP1L1 RPF2 RPGRIP1L RPL22L1 RPL36A RPP40 RPS21 RPS6KL1 RRM2 RRP1 RRP12 RRP9 RRS1 RSL1D1 RTEL1 RTKN RTL10 RUBCNL RUMY1 RUMY2 RUMY4 RUNX1 RUVBL1 S100A11 S100A2 S100A3 S100A5 S100P SAA1 SAA2 SAA4 SACK1A SACK1H SALL4 SAMD10 SAPCD2 SAXO5 SBK1 SBSN SCD SCML1 SEC14L2 SEC14L4 SEC16B SERPINA4 SERPINA7 SERPINB2 SERPINB5 SERPINB7 SERPIND1 SERPINE1 SERPINE2 SERPINF2 SERPINH1 SFRP4 SFTA2 SFXN3 SGIP1 SGO1 SGO2 SH2D5 SH3TC2 SHB SHCBP1 SHH SHISA2 SHMT2 SHROOM4 SIM2 SINHCAF SIX1 SIX2 SIX4 SKA1 SKA3 SLAMF9 SLC11A1 SLC12A2 SLC12A8 SLC13A3 SLC17A9 SLC1A5 SLC22A11 SLC22A15 SLC22A3 SLC25A27 SLC25A32 SLC26A9 SLC27A5 SLC28A3 SLC29A1 SLC2A1 SLC2A12 SLC34A3 SLC35D3 SLC35E4 SLC38A3 SLC38A5 SLC39A10 SLC3A2 SLC4A11 SLC4A5 SLC4A8 SLC52A2 SLC5A6 SLC6A1 SLC6A14 SLC6A20 SLC6A6 SLC7A1 SLC7A11 SLC7A5 SLC7A6 SLC9A5 SLC9A7 SLCO1B1 SLCO1B3 SLCO1B3-SLCO1B7 SLCO4A1 SLCO5A1 SMCO2 SMOX SMTNL2 SMYD5 SNAI1 SNTB1 SORD SOX1 SOX14 SOX4 SOX9 SP5 SP6 SP8 SPACA3 SPAG5 SPARC SPATA12 SPATA17 SPATA25 SPATA33 SPATA6L SPC25 SPDL1 SPDYC SPHK1 SPIN4 SPINDOC SPNS2 SPNS3 SPOCD1 SPON2 SPP1 SPRR1A SPRR1B SPRR2A SPRR2D SPRR3 SPRY4 SPTBN2 SPTBN5 SQLE SRCIN1 SRM SRMS SRPX2 SSB SSC4D SSTR5 STC1 STC2 STIL STK31 STPG4 STRA6 STRIP2 STX1A SULF1 SULT1C2 SULT2B1 SUV39H2 SYT12 SYT7 SYT8 TACC3 TACSTD2 TAF1A TAF1D TAFA5 TARBP1 TAS2R38 TBC1D16 TBC1D31 TBX15 TBX20 TBX4 TCF7 TCFL5 TCN1 TCOF1 TCP11 TDO2 TEAD4 TEDC2 TESC TEX10 TEX19 TEX30 TFAP2A TFAP4 TFR2 TG TGDS TGFBI TGIF1 TGIF2 TGS1 TH THBS2 THUMPD2 THY1 TICRR TIGD1 TIGD4 TIMELESS TIMP1 TKT TLCD3A TLX1 TM4SF1 TM4SF19 TMED7-TICAM2 TMEM132A TMEM158 TMEM161A TMEM198 TMEM255B TMEM270 TMEM41A TMEM63A TMEM67 TMEM74B TMEM97 TMPRSS13 TMPRSS3 TMPRSS5 TNFRSF10B TNFRSF10C TNFRSF11B TNFRSF12A TNFRSF6B TNFSF11 TNFSF15 TNFSF9 TNNC1 TNNI3 TNNT1 TNNT2 TNS4 TOMM34 TONSL TOP1MT TOP2A TP73 TPX2 TRAF5 TRAIP TRAP1 TREM1 TRIB3 TRIM29 TRIM59 TRIM72 TRIP13 TRMT1 TROAP TRPM2 TRPV4 TSACC TSEN2 TSPEAR TSPO2 TTC16 TTC9 TTI1 TTK TTLL4 TTYH3 TUBB3 TWIST1 TXLNG TXNRD3 TYRO3 UBD UBE2C UBE2S UBE2T UBE3D UCN UCN2 UGGT2 UHRF1 ULBP1 ULBP2 ULBP3 UNC5CL UNC93A UPF3B UPK1A UPK2 URB1 URB2 UTP14A UTP20 UTP4 VARS1 VASH2 VCAN VEGFA VENTX VGF VGLL1 VSIG8 VSNL1 VTCN1 VWA2 WDHD1 WDR12 WDR27 WDR3 WDR4 WDR43 WDR62 WDR72 WDR74 WDR75 WDR77 WDR90 WDR97 WFDC10B WNT11 WNT2 WNT3 WNT5A WNT7B WNT8B WT1 XIRP1 XKRX XPO4 XPO5 XPOT XRCC2 YDJC YY2 ZBTB12 ZC3H8 ZC3HAV1L ZDHHC9 ZFP69B ZGRF1 ZIC2 ZIC5 ZMYND19 ZNF121 ZNF239 ZNF251 ZNF280A ZNF280C ZNF367 ZNF469 ZNF473 ZNF485 ZNF593 ZNF692 ZNF695 ZNF697 ZNF74 ZNF860 ZNRF3 ZP3 ZSWIM4
Column: 41598_2024_71465_MOESM9_ESM.xlsx-Table_S7-TCGA_UP

Paper: PMC11372121 (part 5 of 5)
